Gene lists read by software from the paper's tables and supplementary files (Rummagene). Names were converted to human gene symbols, whatever the organism studied; row order is not kept.

Genes (19): BRCA1, CALML5, CKB, COL11A1, COL27A1, CRYAB, FGFR2, GJB2, HGF, LFNG, MMP7, NOTCH1, PIK3R3, PLA2G3, PTCH1, RASGRF1, SOCS1, SOCS2, STAT1
Column: 13058_2021_Article_1408.nxml--Gene_name
Caption: significant change in genes related to other pathways implicated in DNA damage response (Table **3**)  NanoString counts of individual genes of significance (p values < 0.05), analyzed from tumor core biopsy samples prior to study treatment. Fold change is PR vs PD (baseline)CALML5MMP7BRCA1PLA2G3CRYABCOL11A1CKBLFNGRASGRF1PIK3R3SOCS1GJB2PTCH1STAT1COL27A1SOCS2FGFR2NOTCH1HGF

Paper: PMC7934554
